Gene lists read by software from the paper's tables and supplementary files (Rummagene). Names were converted to human gene symbols, whatever the organism studied; row order is not kept.

Genes (13): CD44 CD82 CIITA FABP3 HDAC9 IFNLR1 IGF2 ITGB5 LATS2 STAT1 TGFB3 THBS2 TNFSF10
Column: fgene-03-00020.nxml--Gene_name
Caption: had significant methylation change (P < 0.05) at more than one time point (Table **A4**)  Promoter methylation level change at different CpG sites of genes after MDV challengeGHCD44CIITANK-lysinTHBS2M0N2HDAC9FABP3IL28RAIL12TNFSF10ITGB5STAT1TGFB3H2ACCD82IGF2LATS2

Genes (15): CD44 CD82 CIITA FABP3 GH1 HDAC9 IFNLR1 IGF2 ITGB5 LATS2 MON2 STAT1 TGFB3 THBS2 TNFSF10
Column: fgene-03-00020.nxml--Genes

Paper: PMC3281210
